Paper: PMC10622179
Gene lists read by software from the paper's tables and supplementary files (Rummagene). Names were converted to human gene symbols, whatever the organism studied; row order is not kept.

Column: ijo-63-06-05578.nxml--CAR_T-lymphocytic_target
Caption: Numerous clinical trials are currently underway to develop and advance CAR T-cell immunotherapy (**Table II**)  Malignancy-specific CAR T-cell clinical trialsIL13Ra2EGFRvIIIGPC3HER-2CEAMesothelinClaudin 18.2AXLPSCAPSMAMUC1Folate receptor-αMUC16HER2CD19CD22FAPCD171BCMACD28CD123NKG2DGD2
Genes (10): ANTXR1 MUC1 ICAM1 MET AXL ROR1 FCGR2A KLRK1 TACSTD2 EGFR

Column: ijo-63-06-05578.nxml--Target_antigen
Genes (15): ERBB2 MUC16 IL3RA MUC1 PSCA FAP FOLH1 AXL TNFRSF17 GPC3 CD28 L1CAM CD22 CD19 KLRK1
